Source: Rummagene, which extracts columns of genes from supplementary tables. Genes are given as human symbols even where the study used another organism, and not in the table's order.

Genes (5): C1QB, PDGFRA, C3, CSF1R, LAPTM5
Column: 40478_2020_907_MOESM4_ESM.xlsx-A_F_M_30_65_vs_30_down-M30_65_vs_M30_down
Caption: Differentially down-regulated (ratio < 0.8**3**)  Additional file 4: Supplementary Table 3. Subsets of the venn diagrams comparing male and female differentially up- and down-regulated genes in young, middle-aged and old (sheets as in Fig. 2). (A) Genes down-regulated in F30_65 vs. F30 were compared with genes down-regulated in M30_65 vs. M30. (B) Genes up-regulated in F30_65 vs. F30 were compared with genes up-regulated in M30_65 vs. M30. (C) Genes down-regulated in F65 vs. F30_65 were compared with genes down-regulated in M65 vs. M30_65. (D) Genes up-regulated in F65 vs. F30_65 were compared with genes up-regulated in M65 vs. M30_65. (E) Genes down-regulated in F65 vs. F30 were compared with genes down-regulated in M65 vs. M30. (F) Genes up-regulated in F65 vs. F30 were compared with genes up-regulated in M65 vs. M30

Genes (18): SSTR1, SST, NPY, NPTX2, FGF13, NETO2, RASGRF1, NMU, CRHBP, CRH, GABRA5, PPEF1, VIP, MMD, PENK, TAC1, FRZB, PPP4R4
Column: 40478_2020_907_MOESM4_ESM.xlsx-A_F_M_30_65_vs_30_down-F30_65_vs_F30_down

Genes (92): LEPR, PDK4, CLK1, S100A8, TNS1, GJA1, S100B, EFHD1, KAT2B, RASSF4, ANGPTL4, ITGB4, VAMP3, PLAAT4, RGS1, ASPA, DDIT4, HSPA2, TGM2, LYZ, VPS13C, TXNIP, PLEKHB1, COL4A5, TMBIM1, APLNR, SEPTIN4, RAPGEF6, HBB, SERPING1, LTBP3, ID4, PLSCR4, VWF, NFKBIA, BCAS1, PALLD, CFH, PLSCR1, ZCCHC24, RHOBTB3, BAG3, CYBRD1, CD44, SPP1, SRGN, ADAMTS1, ITPKB, MBP, LRIG1, ALDH1L1, MT1G, RYR3, TRIM22, ZBTB16, ID1, BAZ2B, CTNNAL1, CEBPD, LAMP2, ITPRID2, MOG, IFITM2, MAL, MOBP, S100A12, TM4SF1, IFITM1, HIPK2, MT1X, GRAMD2B, MT1M, ATXN7, APOLD1, VIM, ACSS3, CLDN5, CA2, TIMP1, AHI1, APOD, FGF2, MT2A, MT1F, TJP2, CAPN3, STOM, PMP22, SGK1, NPC1, ERBIN, PLIN2
Column: 40478_2020_907_MOESM4_ESM.xlsx-B_F_M_30_65_vs_30_up-F30_65_vs_F30_up

Genes (22): C1QA, SLC7A2, CCL2, CHI3L1, FCER1G, MT1M, CD163, HLA-DPA1, C1QB, ANXA2, APLNR, VSIG4, CP, EMP1, CD14, TIMP1, IFITM2, ALOX5AP, MT1X, FPR1, CD44, CD74
Column: 40478_2020_907_MOESM4_ESM.xlsx-D_F_M_65_vs_30_65_up-F65_vs_F30_65_up

Genes (8): CALB2, CYP26B1, GNG4, EXPH5, GPR17, THSD7A, UST, PNOC
Column: 40478_2020_907_MOESM4_ESM.xlsx-E_F_M_65_vs_30_down-M65_vs_M30_down

Genes (76): DGKB, MN1, PPM1E, PTPRO, SLC30A9, SCN3B, CA4, TRIB2, NNAT, PTGS2, FABP3, CXADR, ATP2B2, STYK1, COL5A2, NPY, TOX3, BDNF, TMEM158, NRN1, CHGB, DYRK2, ANO3, WIF1, CRHBP, KIF21B, NCALD, HTR2A, NELL1, CNR1, B3GALT2, RIT2, GGCT, DCAF6, GNG3, HPCA, FGF12, ITFG1, GABRA1, HMGCS1, GRM3, PPEF1, CACNG3, ITPKA, CCK, CRYM, FRZB, DCLK1, DIO2, PAK5, ADAMTS3, KCNIP1, WSB2, ARL4C, TAC1, KCNK1, CDH12, MAN1A1, NEUROD6, SCG2, SLN, PRKCD, ADRA1D, PTPRR, RBP4, EPHA5, B3GNT2, DUSP6, PRKCB, PLK2, GAP43, NLK, RGS4, NPTXR, EPHA4, ENC1
Column: 40478_2020_907_MOESM4_ESM.xlsx-E_F_M_65_vs_30_down-F65_vs_F30_down

Genes (8): LRP2, CDK18, QDPR, FGF1, TNNT2, NEFH, FGFR3, ENPP2
Column: 40478_2020_907_MOESM4_ESM.xlsx-F_F_M_65_vs_30_up-M65_vs_M30_up

Genes (228): ADM, OSMR, PRODH, PHGDH, MTHFD2, HBP1, ATXN7, MCL1, FGL2, LGALS3BP, LPIN1, ABCA1, TP53BP2, HNRNPF, CNN3, TMT1A, KIF13B, CLEC2B, SRGN, ADD3, CD9, ZFYVE16, IGFBP7, NFKBIA, SNAP23, GRAMD1C, HLA-C, NDE1, CASC3, CLK1, TNFRSF1A, ADIPOR2, PILRB, RNF114, ZCCHC8, WWTR1, LRP4, EDN1, CALCOCO2, LTBP3, ZFP36, EMP3, MAP4K4, HLA-DPB1, NPL, BST2, IFI16, HEPH, BCL6, ANXA3, LGALS3, HLA-E, EMX2, NECAP2, AHCTF1, ZNF395, GSN, SLC7A2, DEPP1, IRF9, CDKN1A, DICER1, FNBP1, FCER1G, PLIN2, MT1G, RHOC, STOM, CLDN11, FPR1, PLXNB1, FAM107A, TGM2, AHNAK, HLA-DQA1, ASPH, HCLS1, NTRK2, DSE, CTNNAL1, ANGPTL4, ATP11A, F13A1, IL13RA1, NDRG1, CRTC3, ERBB3, S100B, CCNL2, MAN2A1, TEAD1, CEP350, IFITM1, ELOVL1, LEPR, MBP, LRIG1, SERPING1, ID3, SOX9, GADD45B, FGF2, YAP1, CBFB, TMBIM1, NKTR, VSIG4, PALLD, SUN2, ACSS3, ARHGEF10, PTTG1IP, FZD7, F3, TNS1, CCN1, DTNA, PHIP, NTSR2, VCAN, COTL1, ALDH1L1, DAAM2, IL1R1, CLDN5, HBB, C1QB, CLIC1, CNTN2, GEM, ID1, ZFP36L1, MSN, CD163, MKNK2, CNP, PLSCR1, CAPN2, PECAM1, PFKFB3, HLA-B, CD74, C1S, MT1M, TIMP1, CEBPD, UNG, ABCA2, TM4SF1, KIF5A, TGFB2, IQGAP1, VPS13C, IFITM2, DDR1, ZC3HAV1, DNAJB1, ITGB8, ANXA5, MT1F, SLC26A2, TAGLN, KIF5B, RAPGEF6, PLTP, ANGPT2, AFF1, RASSF4, LITAF, TPD52L1, KLF15, STK3, FSTL1, TRIM22, MLXIP, LRRC1, TGFBR3, PLA1A, SLCO4A1, SERPINA1, MYO6, TLN1, CSRP1, NPC1, ATP6V0E1, CD14, NFE2L2, VAMP3, AGT, HSPA1A, ANXA2, EMP1, CYBRD1, PLOD2, EFNA1, ICAM2, MXI1, WSB1, ZCCHC24, FA2H, GNA13, CEBPB, ZBTB16, MAOB, NPC2, TIPARP, TLR2, PADI2, KAT2B, HLA-DRA, TMEM123, RALGDS, GBP1, CLIC4, MID1IP1, LYZ, RPS6KA5, HLA-DMA, ZIC1, MS4A6A, TCF12, APOLD1, BHLHE41, RYR3, ANXA1, KANK1, SMAD5, ADAMTS1
Column: 40478_2020_907_MOESM4_ESM.xlsx-F_F_M_65_vs_30_up-F65_vs_F30_up

Genes (47): SLC2A5, ZDHHC4, PALB2, CEBPD, IL17RA, PEF1, IGFBP7, ZNF551, RAB27A, CLIC1, NCOA3, CD300A, CYP1B1, ITPKC, IFI16, RNF220, PECAM1, PTP4A3, KCNN2, SLC7A6, RADX, LCP2, STX8, IFT70A, PPP1R8, PODXL2, ZFP36, ABCF2, HCLS1, PSMD4, SLC7A2, B3GALT2, ENOX1, RALGDS, YJU2, ATXN2, KIAA0040, MMP2, CSF3R, ANAPC2, BCAS3, RASSF4, NEUROD6, TERF2, RUNX1, TERF1, SRPRA
Column: 40478_2020_907_MOESM5_ESM.xlsx-correlation_M-F-symbol_M; 40478_2020_907_MOESM5_ESM.xlsx-correlation_M-F-symbol_F
Caption: the associated individuals was calculated separately for male and female prefrontal cortex (Supplementary Table **4**)  Additional file 5: Supplementary Table 4. Correlation of gene expression with age. (A) Pearson correlation coefficients of gene expression with age and corresponding p-value, q-values and Bonferroni corrected p-values. (B) 48 genes with highest differences in age correlation between female and male. Genes with higher age correlation in male than in female are marked red in column cor_M-F, with lower age correlation in green

Paper: PMC7059712
